Paper: PMC11420878
Source: Rummagene, which extracts columns of genes from supplementary tables. Genes are given as human symbols even where the study used another organism, and not in the table's order.

Column: cb4c00439_si_002.xlsx-Exp_1_Proteins-T_Gene_names
Genes (202): ACACA, ACADSB, ACO2, ACSL3, ACTG1, ACTN4, AHCTF1, ALDH18A1, ALDH2, AP2B1, ATAD3A, ATP1A1, ATP2A2, ATP5F1A, ATP5F1B, C1QBP, CANX, CCR2, CLTC, COPA, COPB1, COPB2, COPG1, CS, CSE1L, CYB5R3, DDOST, DDX1, DDX17, DDX21, DDX5, DHCR7, DHX30, DHX9, DKC1, DLD, DSC1, DSG1, DSP, DYNC1H1, EEF1G, EEF2, EIF3E, EIF4A3, EPPK1, ERH, FABP5, FASN, FLNA, GANAB, GAPDH, GCN1, GEMIN4, GLDC, GNAI3, GNB1, GOT2, H1-0, H1-6, H4C1, HACD3, HADHA, HEATR1, HK1, HNRNPA2B1, HNRNPA3, HNRNPF, HNRNPH3, HNRNPK, HNRNPL, HNRNPR, HNRNPU, HSPA5, HSPA8, HSPA9, HSPD1, IARS1, IARS2, ILF2, IPO5, JUP, KPNB1, LARS1, LBR, LMNA, LMNB1, LONP1, LRPPRC, MCCC1, MCCC2, MDH2, MDN1, MSH2, MT-CO1, MYBBP1A, MYH10, MYH9, NAT10, NDUFA9, NNT, NONO, NPM1, NT5DC2, NUCLEOLIN, NUP155, NUP160, NUP205, OAT, PARP1, PC, PCBP2, PCCA, PELP1, PGAM5, PHB1, PI4KA, PIK3C2A, PITRM1, PKP1, PLEC, PPIA, PRDX1, PRDX3, PRKDC, PRPF19, PRPF8, PTCD3, RACK1, RARS1, RPL13A, RPL15, RPL18, RPL18A, RPL19, RPL23A, RPL27, RPL3, RPL30, RPL31, RPL32, RPL35, RPL4, RPL5, RPL7, RPL7A, RPL8, RPN1, RPS11, RPS13, RPS2, RPS23, RPS3A, RPS5, RPS6, RPS9, RPSA, RRP12, SACM1L, SDHA, SF3B1, SF3B3, SHMT2, SLC16A1, SLC25A11, SLC25A3, SLC25A5, SMC1A, SMC3, SND1, SNRNP200, SNRNP70, SOAT1, SON, SPTAN1, SRSF3, SRSF7, SSR3, SSR4, SSRP1, STAG2, STT3A, SYNCRIP, THOC2, TMEM33, TOP2A, TOP2B, TRA2B, TRAP1, TUFM, U2AF1, U2AF2, URB1, UTP20, VCP, VDAC1, VDAC2, VDAC3, VIM, WDR3, WDR36, XRCC5, XRCC6

Column: cb4c00439_si_002.xlsx-Exp_1_Peptides-Gene_names
Genes (238): ACACA, ACADSB, ACO2, ACSL3, ACTB, ACTG1, ACTN4, AHCTF1, ALDH18A1, ALDH2, AP2A1, AP2B1, ATAD3A, ATP1A1, ATP2A2, ATP5F1A, ATP5F1B, C1QBP, CANX, CCR2, CLTC, COPA, COPB1, COPB2, COPG1, CS, CSE1L, CYB5R3, DDOST, DDX1, DDX17, DDX21, DDX39B, DDX3X, DDX5, DHCR7, DHX30, DHX9, DKC1, DLD, DSC1, DSG1, DSP, DYNC1H1, EEF1G, EEF2, EIF3E, EIF4A1, EIF4A3, EPPK1, ERH, FABP5, FASN, FLG2, FLNA, GANAB, GAPDH, GCN1, GEMIN4, GLDC, GLUD1, GNAI3, GNB1, GNB2, GOT2, H1-0, H1-6, H4C1, HACD3, HADHA, HEATR1, HK1, HNRNPA1, HNRNPA2B1, HNRNPA3, HNRNPF, HNRNPH1, HNRNPH3, HNRNPK, HNRNPL, HNRNPR, HNRNPU, HRNR, HSPA5, HSPA8, HSPA9, HSPD1, IARS1, IARS2, ILF2, IPO5, JUP, KPNB1, KRT1, KRT10, KRT13, KRT14, KRT16, KRT17, KRT18, KRT19, KRT2, KRT3, KRT5, KRT6A, KRT6B, KRT74, KRT78, KRT8, KRT9, LARS1, LBR, LMNA, LMNB1, LONP1, LRPPRC, MCCC1, MCCC2, MDH2, MDN1, MSH2, MT-CO1, MYBBP1A, MYH10, MYH9, NAT10, NDUFA9, NNT, NONO, NPM1, NT5DC2, NUCLEOLIN, NUP155, NUP160, NUP205, OAT, PARP1, PC, PCBP2, PCCA, PELP1, PGAM5, PHB1, PI4KA, PIK3C2A, PITRM1, PKP1, PLEC, POTEI, PPIA, PRDX1, PRDX3, PRKDC, PRPF19, PRPF8, PTCD3, RACK1, RANBP2, RARS1, RPL13A, RPL15, RPL18, RPL18A, RPL19, RPL23A, RPL27, RPL3, RPL30, RPL31, RPL32, RPL35, RPL4, RPL5, RPL7, RPL7A, RPL8, RPLP0, RPN1, RPS11, RPS13, RPS2, RPS23, RPS27A, RPS3A, RPS4X, RPS5, RPS6, RPS9, RPSA, RRP12, SACM1L, SDHA, SF3B1, SF3B3, SHMT2, SLC16A1, SLC25A11, SLC25A3, SLC25A5, SLC25A6, SMC1A, SMC3, SND1, SNRNP200, SNRNP70, SOAT1, SON, SPTAN1, SPTBN1, SRSF3, SRSF7, SSR3, SSR4, SSRP1, STAG2, STT3A, SYNCRIP, THOC2, TMEM33, TOP2A, TOP2B, TRA2B, TRAP1, TUBB, TUFM, U2AF1, U2AF2, URB1, UTP20, VCP, VDAC1, VDAC2, VDAC3, VIM, WDR3, WDR36, XRCC5, XRCC6

Column: cb4c00439_si_002.xlsx-Exp_2_Proteins-T_Gene_names
Genes (79): ACACA, ALDH18A1, AP2A1, ATP2A2, ATP5F1A, ATP5F1B, CAND1, CANX, CCR2, CLTC, CNOT1, COPA, CS, CSE1L, DDX21, DDX5, DHX9, DSP, DYNC1H1, EEF2, EIF3A, EPPK1, FASN, GCN1, H1-1, H4C1, HEATR1, HNRNPA1, HNRNPA2B1, HNRNPC, HNRNPH1, HNRNPM, HNRNPU, HSP90AA1, IARS2, IPO5, KPNB1, KRT10, LBR, LRPPRC, MCCC1, MDN1, MYBBP1A, NNT, NPM1, NUCLEOLIN, NUP160, NUP205, PARP1, PC, PCCA, PLEC, PRKDC, PRPF8, RACK1, RPL3, RPL32, RPL4, RPL5, SF3B1, SF3B3, SHMT2, SMC1A, SND1, SNRNP200, SPTAN1, SRSF3, SRSF7, SUPT16H, THOC2, TOP1, TOP2A, UTP20, VCP, VDAC2, XPO1, XPO5, XRCC5, XRCC6

Column: cb4c00439_si_002.xlsx-Exp_2_Peptides-Gene_names
Genes (90): ACACA, ACTB, ALDH18A1, AP2A1, ATP2A2, ATP5F1A, ATP5F1B, CAND1, CANX, CCR2, CLTC, CNOT1, COPA, CS, CSE1L, DDX21, DDX5, DHX9, DSP, DYNC1H1, EEF2, EIF3A, EPPK1, FASN, FLG2, GCN1, H1-1, H4C1, HEATR1, HNRNPA1, HNRNPA2B1, HNRNPC, HNRNPH1, HNRNPM, HNRNPU, HSP90AA1, HSP90AB1, IARS2, IPO5, KPNB1, KRT1, KRT10, KRT16, KRT17, KRT2, KRT5, KRT6B, KRT9, LBR, LRPPRC, MCCC1, MDN1, MYBBP1A, NNT, NPM1, NUCLEOLIN, NUP160, NUP205, PARP1, PC, PCCA, PLEC, PRKDC, PRPF8, RACK1, RPL3, RPL32, RPL4, RPL5, SF3B1, SF3B3, SHMT2, SMC1A, SND1, SNRNP200, SPTAN1, SRSF3, SRSF7, SUPT16H, THOC2, TOP1, TOP2A, TUBB, UTP20, VCP, VDAC2, XPO1, XPO5, XRCC5, XRCC6

Column: cb4c00439_si_002.xlsx-Exp_3_Proteins-T_Gene_names; cb4c00439_si_002.xlsx-Exp_4_Proteins-T_Gene_names
Genes (456): AAAS, ABCB8, ABCD3, ACACA, ACAD9, ACADM, ACADSB, ACAT1, ACLY, ACO2, ACSL3, ACSL4, ACTN1, ACTN4, ADAR, AFG3L2, AGK, AGL, AGPS, AHCTF1, AIFM1, ALDH18A1, ALDOA, ANXA6, AP1B1, AP2A1, AP2A2, AP2B1, APEX1, API5, ARG1, ATAD3A, ATAD3B, ATM, ATP13A1, ATP2A2, ATP5F1A, ATP5F1B, ATP5F1C, BAZ1B, BCAP31, BOP1, BSG, BTAF1, C1QBP, CALR, CAND1, CANX, CAT, CCR2, CCT2, CCT4, CCT6A, CCT7, CCT8, CDC27, CHD4, CKAP4, CKAP5, CLTC, CMAS, CNBP, CNOT1, COMT, COPA, CPNE3, CPT2, CS, CSE1L, CSTF3, CUL1, CYB5R3, CYFIP1, CYFIP2, CYP51A1, DAZAP1, DCAF13, DDB1, DDOST, DDX1, DDX17, DDX21, DDX5, DHCR24, DHCR7, DHTKD1, DHX15, DHX30, DHX9, DKC1, DNAJA1, DNMT1, DOCK1, DOCK7, DSC1, DSG1, DSP, DYNC1H1, DYNC1I2, EED, EEF1A2, EEF1D, EEF1G, EEF2, EFTUD2, EIF3A, EIF4A3, ELAVL1, ELOVL5, EMC1, EPHX1, EPRS1, ERH, ERMP1, ESYT1, ETFDH, FASN, FASTKD4, FBL, FDFT1, FLNA, FLNB, FUBP1, FUS, G6PC3, GANAB, GAPDH, GCN1, GEMIN4, GLDC, GNB1, GOT2, H1-0, H1-1, H1-6, H2AC21, H2AC7, H4C1, HACD3, HACL2, HADHA, HADHB, HCFC1, HEATR1, HK1, HNRNPA0, HNRNPA2B1, HNRNPA3, HNRNPAB, HNRNPC, HNRNPD, HNRNPDL, HNRNPF, HNRNPH1, HNRNPH2, HNRNPH3, HNRNPK, HNRNPL, HNRNPM, HNRNPR, HNRNPU, HNRNPUL2, HSD17B10, HSD17B12, HSD17B4, HSP90AA1, HSP90B1, HSPA5, HSPA9, HSPD1, IARS1, IARS2, IDH3A, ILF2, ILF3, IPO5, IPO7, IPO9, IQGAP1, IRS4, ITGB1, JUP, KDELR1, KDELR2, KHDRBS1, KHSRP, KPNB1, KRT10, KRT6B, LARS1, LBR, LDHA, LDHB, LMNB1, LMNB2, LONP1, LPCAT3, LRPPRC, MACROH2A1, MACROH2A2, MAGT1, MAP1S, MATR3, MCCC1, MDC1, MDH2, MDN1, MED23, MMS19, MOGS, MSH2, MSH6, MSMO1, MT-ATP6, MT-CO1, MT-CO3, MT-CYB, MT-ND2, MT-ND4, MT-ND5, MTCH1, MTCH2, MTHFD1, MTHFD1L, MTOR, MTREX, MYBBP1A, MYH10, MYH9, MYO1B, MYO1C, MYO1D, NAT10, NCAPD2, NCKAP1, NDC1, NDUFA9, NDUFS1, NDUFS2, NIPBL, NIPSNAP1, NIPSNAP2, NME2, NNT, NOC2L, NOL11, NOL6, NOL9, NONO, NOP56, NPM1, NT5DC2, NUCLEOLIN, NUMA1, NUP133, NUP155, NUP160, NUP188, NUP205, NUP210, NUP85, NUP93, NUP98, OAT, OGDH, P4HB, PA2G4, PARP1, PC, PCBP1, PCBP2, PCCA, PDCD11, PDHA1, PDHB, PDIA3, PDIA4, PDIA6, PDS5A, PDS5B, PELP1, PFKL, PGAM5, PGD, PHB1, PHB2, PHGDH, PI4KA, PITRM1, PKP2, PLEC, POLR1A, PPIB, PRDX3, PRKDC, PRPF19, PRPF40A, PRPF6, PRPF8, PTBP1, PTCD3, PWP2, PYCR1, PYCR2, RAB1A, RAB35, RAB7A, RACK1, RAD50, RAN, RARS1, RBM14, RCC1, RCC2, RECQL, RER1, RPL11, RPL15, RPL17, RPL18, RPL23A, RPL27, RPL3, RPL31, RPL32, RPL4, RPL5, RPL6, RPL7, RPL7A, RPN1, RPN2, RPS11, RPS13, RPS18, RPS2, RPS23, RPS3A, RPS4X, RPS5, RPS6, RPS9, RPSA, RRP12, RSL1D1, RTCB, RTN4, RUVBL2, S100A9, SACM1L, SCD, SDHA, SDHB, SEC23A, SEC24C, SEC63, SEH1L, SELENOI, SF3B1, SF3B3, SFPQ, SHMT2, SIGMAR1, SKIC3, SLC16A1, SLC25A1, SLC25A11, SLC25A13, SLC25A17, SLC25A3, SLC25A4, SLC25A5, SLC25A6, SLC38A2, SLC3A2, SLC7A1, SLFN11, SMARCA4, SMARCA5, SMC1A, SMC2, SMC3, SMC4, SMCHD1, SND1, SNRNP200, SNU13, SOAT1, SPTAN1, SPTBN1, SPTBN2, SRSF11, SRSF3, SRSF7, SS18, SSR3, SSR4, SSRP1, STAG1, STAG2, STT3A, STT3B, SUPT16H, SYNCRIP, TAF15, TARDBP, TARS1, TARS2, TBL3, TCP1, TECR, TEX10, TFAM, TFRC, THOC2, TM9SF3, TMEM33, TMEM38B, TMPO, TMX1, TNPO1, TOMM40, TOP1, TOP2A, TOP2B, TRA2B, TRAP1, TRRAP, TSPO, TUFM, U2AF1, U2AF2, UBA1, UGGT1, UQCRC1, UQCRC2, URB1, UTP20, UTP4, VARS1, VCP, VDAC1, VDAC2, VDAC3, VIM, VRK1, WDR3, WDR36, WDR43, WDR75, XPO1, XPO5, XPO7, XRCC5, XRCC6, ZMPSTE24

Column: cb4c00439_si_002.xlsx-Exp_3_Peptides-Gene_names
Genes (501): AAAS, ABCB8, ABCD3, ACACA, ACAD9, ACADM, ACADSB, ACAT1, ACLY, ACO2, ACSL3, ACSL4, ACTG1, ACTN1, ACTN4, ADAR, AFG3L2, AGK, AGL, AGPS, AHCTF1, AIFM1, ALDH18A1, ALDOA, ANXA2, ANXA6, AP1B1, AP2A1, AP2A2, AP2B1, APEX1, API5, ARG1, ATAD3A, ATAD3B, ATM, ATP13A1, ATP1A1, ATP2A2, ATP5F1A, ATP5F1B, ATP5F1C, BAZ1B, BCAP31, BOP1, BSG, BTAF1, C1QBP, CALR, CAND1, CANX, CAT, CCR2, CCT2, CCT4, CCT6A, CCT7, CCT8, CDC27, CHD4, CKAP4, CKAP5, CKB, CLTC, CMAS, CNBP, CNOT1, COMT, COPA, CPNE3, CPT2, CS, CSE1L, CSTF3, CTNNA1, CUL1, CYB5R3, CYFIP1, CYFIP2, CYP51A1, DAZAP1, DCAF13, DDB1, DDOST, DDX1, DDX17, DDX21, DDX39B, DDX3X, DDX5, DHCR24, DHCR7, DHTKD1, DHX15, DHX30, DHX9, DKC1, DNAJA1, DNMT1, DOCK1, DOCK7, DSC1, DSG1, DSP, DYNC1H1, DYNC1I2, EED, EEF1A2, EEF1D, EEF1G, EEF2, EFTUD2, EIF2S3, EIF3A, EIF4A3, ELAVL1, ELOVL5, EMC1, ENO1, EPHX1, EPRS1, ERH, ERMP1, ESYT1, ETFDH, FABP5, FASN, FASTKD4, FBL, FDFT1, FLG2, FLNA, FLNB, FUBP1, FUS, G6PC3, GANAB, GAPDH, GCN1, GEMIN4, GK, GLDC, GLUD1, GNAI3, GNB1, GNB2, GOT2, H1-0, H1-1, H1-6, H2AC21, H3-3A, H4C1, HACD3, HACL2, HADHA, HADHB, HCFC1, HEATR1, HK1, HMGB1, HNRNPA0, HNRNPA1, HNRNPA2B1, HNRNPA3, HNRNPAB, HNRNPC, HNRNPD, HNRNPDL, HNRNPF, HNRNPH1, HNRNPH2, HNRNPH3, HNRNPK, HNRNPL, HNRNPM, HNRNPR, HNRNPU, HNRNPUL2, HSD17B10, HSD17B12, HSD17B4, HSP90AA1, HSP90AB1, HSP90B1, HSPA5, HSPA8, HSPA9, HSPD1, IARS1, IARS2, IDH3A, ILF2, ILF3, IPO5, IPO7, IPO9, IQGAP1, IRS4, ITGB1, JUP, KDELR1, KDELR2, KHDRBS1, KHSRP, KPNB1, KRT1, KRT10, KRT13, KRT14, KRT16, KRT17, KRT2, KRT33B, KRT5, KRT6A, KRT6B, KRT6C, KRT79, KRT85, KRT9, LARS1, LBR, LDHA, LDHB, LMNB1, LMNB2, LONP1, LPCAT3, LRPPRC, MACROH2A1, MACROH2A2, MAGT1, MAP1S, MATR3, MCCC1, MDC1, MDH2, MDN1, MED23, MMS19, MOGS, MSH2, MSH6, MSMO1, MT-ATP6, MT-CO1, MT-CO3, MT-CYB, MT-ND2, MT-ND4, MT-ND5, MTCH1, MTCH2, MTHFD1, MTHFD1L, MTOR, MTREX, MYBBP1A, MYH10, MYH9, MYO1B, MYO1C, MYO1D, NAT10, NCAPD2, NCKAP1, NDC1, NDUFA9, NDUFS1, NDUFS2, NIPBL, NIPSNAP1, NIPSNAP2, NME2, NNT, NOC2L, NOL11, NOL6, NOL9, NONO, NOP56, NPM1, NT5DC2, NUCLEOLIN, NUMA1, NUP133, NUP155, NUP160, NUP188, NUP205, NUP210, NUP85, NUP93, NUP98, OAT, OGDH, P4HB, PA2G4, PABPC1, PARP1, PC, PCBP1, PCBP2, PCCA, PDCD11, PDHA1, PDHB, PDIA3, PDIA4, PDIA6, PDS5A, PDS5B, PELP1, PFKL, PGAM5, PGD, PHB1, PHB2, PHGDH, PI4KA, PITRM1, PKP2, PLEC, POLR1A, PPIB, PPP1CC, PPP2R1A, PRDX3, PRKDC, PRPF19, PRPF40A, PRPF6, PRPF8, PTBP1, PTCD3, PWP2, PYCR1, PYCR2, RAB1A, RAB35, RAB7A, RAC1, RACK1, RAD50, RAN, RANBP2, RARS1, RBM14, RBMX, RCC1, RCC2, RECQL, RER1, RPL10, RPL11, RPL15, RPL17, RPL18, RPL23A, RPL27, RPL3, RPL31, RPL32, RPL4, RPL5, RPL6, RPL7, RPL7A, RPLP0, RPN1, RPN2, RPS11, RPS13, RPS18, RPS2, RPS23, RPS27A, RPS3A, RPS4X, RPS5, RPS6, RPS9, RPSA, RRP12, RSL1D1, RTCB, RTN4, RUVBL2, S100A7, S100A9, SACM1L, SCD, SDHA, SDHB, SEC23A, SEC24C, SEC61A1, SEC63, SEH1L, SELENOI, SERPINB3, SF3B1, SF3B3, SFPQ, SHMT2, SIGMAR1, SKIC3, SLC16A1, SLC25A1, SLC25A11, SLC25A13, SLC25A17, SLC25A3, SLC25A4, SLC25A5, SLC25A6, SLC38A2, SLC3A2, SLC7A1, SLFN11, SMARCA4, SMARCA5, SMC1A, SMC2, SMC3, SMC4, SMCHD1, SND1, SNRNP200, SNU13, SOAT1, SPTAN1, SPTBN1, SPTBN2, SRSF11, SRSF3, SRSF7, SS18, SSR3, SSR4, SSRP1, STAG1, STAG2, STT3A, STT3B, SUPT16H, SYNCRIP, TAF15, TARDBP, TARS1, TARS2, TBL3, TCP1, TECR, TEX10, TFAM, TFRC, THOC2, TM9SF3, TMEM33, TMEM38B, TMPO, TMX1, TNPO1, TOMM40, TOP1, TOP2A, TOP2B, TRA2B, TRAP1, TRRAP, TSPO, TUBB, TUFM, U2AF1, U2AF2, UBA1, UGGT1, UQCRC1, UQCRC2, URB1, UTP20, UTP4, VARS1, VCP, VDAC1, VDAC2, VDAC3, VIM, VRK1, WDR3, WDR36, WDR43, WDR75, XPO1, XPO5, XPO7, XRCC5, XRCC6, ZMPSTE24
